Gene lists read by software from the paper's tables and supplementary files (Rummagene). Names were converted to human gene symbols, whatever the organism studied; row order is not kept.

Genes (12): AHNAK, AHNAK2, CBFB, CDH1, DNAH11, GATA3, KMT2C, MAP3K1, MUC16, PIK3CA, SYNE1, TP53
Column: 41467_2019_10929_MOESM6_ESM.xls-A_Mutated_genes_cis_differential_mRNA_results-gene
Caption: abundance and CDH1, TP53, CBFB mutations associated with decreased cis mRNA abundance. (Supplementary Data **4**)  Supplementary Data 4

Paper: PMC6629667
